Paper: PMC9726704 (part 2 of 2)
Source: Rummagene, which extracts columns of genes from supplementary tables. Genes are given as human symbols even where the study used another organism, and not in the table's order.

Column: 41467_2022_35020_MOESM3_ESM.xlsx-Supp_Table_S1-Marker_gene_cuttoff_are_defaults_from_Seruat_s_FindMarkers_function_min_pct_0_1_logfc_threshold_0_25
Caption: that promote interconversion. We generated a comprehensive dataset by merging seven existing and new (BCC**1**)  Supplementary Data 1
Genes (2191): A4GALT, ABCA12, ABHD5, ABI1, ABI3BP, ABL2, ABRACL, ACAA1, ACADVL, ACAT2, ACOX1, ACP1, ACP7, ACTA2, ACTB, ACTG1, ACTN1, ACTR3, ADAM10, ADAM8, ADGRF1, ADGRF4, ADI1, ADIPOR1, ADIRF, ADM, ADRB2, AFDN, AFF4, AFMID, AGO2, AGPAT2, AHI1, AHNAK2, AIFM2, AIMP1, AIMP2, AK6, AKAP12, AKAP13, AKAP17A, AKIRIN1, AKIRIN2, AKR1B1, AKR1C1, AKR1C2, AKR1C3, AKT1S1, ALCAM, ALDH1A3, ALDH7A1, ALDOA, ALKBH5, ALKBH7, ALOXE3, ALYREF, AMOTL1, AMOTL2, AMPD3, ANKRD10, ANKRD12, ANKRD22, ANLN, ANP32B, ANP32E, ANPEP, ANTXR1, ANXA1, ANXA11, ANXA2, ANXA3, ANXA4, ANXA5, AOPEP, AP2M1, AP2S1, APEX1, APOBEC3A, APOBEC3B, APOE, APP, APRT, AQP3, ARC, AREG, ARF1, ARF3, ARF4, ARF6, ARHGAP11A, ARHGAP29, ARHGDIA, ARHGDIB, ARID1B, ARID5B, ARIH1, ARL13B, ARL4A, ARL5B, ARL6IP1, ARL6IP6, ARL8B, ARLN, ARMC9, ARPC1A, ARPC1B, ARPC2, ARPC3, ARPC4, ARPC5, ARPC5L, ARPP19, ARRDC1, ARRDC3, ARRDC4, ARSG, ASF1B, ASNS, ASPM, ASXL1, ATAD2, ATAD5, ATF3, ATF4, ATF5, ATG101, ATP11B, ATP13A3, ATP1B3, ATP2A2, ATP2B1, ATP2B4, ATP5F1A, ATP5F1B, ATP5F1C, ATP5F1D, ATP5F1E, ATP5IF1, ATP5MC1, ATP5MC2, ATP5MC3, ATP5ME, ATP5MF, ATP5MG, ATP5MJ, ATP5MK, ATP5PB, ATP5PD, ATP5PF, ATP5PO, ATP6V0B, ATP6V0D1, ATP6V0E1, ATP6V1B2, ATP6V1C1, ATP6V1D, ATP6V1F, ATXN10, AURKB, AVPI1, AXL, AZIN1, B2M, B3GALNT2, B3GNT8, BAG3, BARD1, BARX2, BASP1, BAZ1A, BAZ1B, BAZ2B, BBLN, BCAM, BCL10, BCL11B, BCL6, BCLAF1, BDH1, BDKRB1, BEX3, BGN, BHLHE40, BICDL2, BIRC3, BIRC5, BLZF1, BMAL2, BMERB1, BMP2, BMPR2, BNC2, BNIP3L, BNIPL, BOC, BOD1L1, BOK, BPGM, BPTF, BRCA1, BRCA2, BRD2, BRD4, BRI3, BTBD10, BTF3, BTG1, BTG2, BTG3, BUB3, BUD23, BZW1, C11orf96, C12orf57, C12orf75, C15orf62, C19orf33, C1QBP, C1R, C1S, C1orf116, C1orf52, C1orf74, C6orf132, CA2, CAB39, CACYBP, CADM1, CALD1, CALM1, CALM2, CALML5, CALR, CALU, CAMK2N1, CAMLG, CAMTA1, CANT1, CAP1, CAPN1, CAPN2, CAPNS2, CAPZA1, CAPZA2, CAPZB, CARHSP1, CAST, CASZ1, CAV1, CAV2, CAVIN1, CAVIN3, CBLC, CBX3, CBX4, CBX5, CBX6, CCAR1, CCDC107, CCDC34, CCDC71L, CCDC85B, CCL2, CCL20, CCN1, CCN2, CCNA2, CCNB1, CCNB2, CCNG1, CCNG2, CCNI, CCNL1, CCT2, CCT3, CCT5, CCT6A, CCT7, CCT8, CD164, CD24, CD276, CD2BP2, CD44, CD47, CD59, CD63, CD68, CD81, CD82, CD9, CD99, CDC20, CDC25B, CDC42, CDC42EP1, CDC42EP2, CDC42EP4, CDC42SE1, CDC50B, CDC6, CDCA4, CDCA5, CDCA7, CDCA8, CDCP1, CDH1, CDH13, CDK1, CDK13, CDK2AP2, CDKN1A, CDKN1C, CDKN2A, CDKN2AIP, CDKN2B, CDKN3, CDT1, CDV3, CEACAM1, CEACAM6, CEBPA, CEBPB, CEBPD, CEBPZ, CENPA, CENPE, CENPF, CENPH, CENPK, CENPN, CENPQ, CENPU, CENPW, CENPX, CEP55, CEP57, CERS3, CFAP251, CFL1, CFLAR, CHAC1, CHAF1A, CHCHD7, CHD1, CHD3, CHEK1, CHI3L1, CHIC2, CHMP1A, CHMP1B, CHMP2A, CHMP2B, CHMP4B, CHMP4C, CHN1, CHST2, CHSY1, CIAO2B, CIRBP, CITED2, CKAP2, CKAP2L, CKLF, CKS1B, CKS2, CLDN1, CLDN4, CLDN6, CLDN7, CLDND1, CLEC11A, CLEC2B, CLIC1, CLINT1, CLK1, CLMP, CLSPN, CLTB, CLU, CMAS, CMIP, CNBP, CNFN, CNIH1, CNIH4, CNN2, CNN3, COL11A1, COL17A1, COL18A1, COL1A1, COL1A2, COL27A1, COL3A1, COL4A1, COL4A2, COL6A1, COL6A2, COL6A3, COL7A1, COMMD4, COPRS, COPS2, COPS3, COPS6, COPS9, CORO1B, CORO1C, COX17, COX6C, COX7A2, COXFA4L2, COXFA4L3, CPE, CPEB4, CRB3, CRCT1, CREB5, CREBRF, CREG1, CRIP2, CRK, CRLF3, CRNN, CRY1, CRYL1, CSE1L, CSGALNACT2, CSNK1A1, CSRNP1, CSRP1, CSRP2, CST3, CST6, CSTA, CSTB, CTBP1, CTCF, CTHRC1, CTNNAL1, CTNNBIP1, CTSB, CTSC, CTSD, CTSK, CTSL, CTSS, CTSV, CWH43, CXADR, CXCL1, CXCL14, CXCL16, CXCL2, CXCL3, CXCL8, CYB5A, CYB5R1, CYB5R3, CYC1, CYCS, CYGB, CYP1B1, CYP27B1, CYP2W1, CYSTM1, CYTH1, CYTH2, DAB2, DAPL1, DAPP1, DAXX, DBI, DBNL, DCAF12, DCAF13, DCN, DCP1A, DCTN3, DCTPP1, DCUN1D3, DDA1, DDAH2, DDHD1, DDIT3, DDIT4, DDR1, DDX21, DDX39A, DDX39B, DDX3X, DDX6, DEDD2, DEFB1, DEK, DENND2C, DHFR, DHRS7, DHRS9, DIAPH1, DIAPH3, DIO2, DIPK2A, DKC1, DKK3, DLG1, DMD, DMKN, DNAJA1, DNAJB1, DNAJB11, DNAJB4, DNAJB6, DNAJB9, DNAJC3, DNAJC5, DNAJC9, DNMT1, DPP4, DPP7, DPT, DR1, DRAM1, DRAP1, DRC9, DSC2, DSC3, DSEL, DSG1, DSG3, DSP, DST, DTL, DTYMK, DUSP1, DUSP10, DUSP14, DUSP2, DUSP6, DUT, DYNLL1, DYNLT1, DYNLT3, EAPP, EBNA1BP2, EBP, ECM1, ECT2, EDEM1, EDIL3, EDN1, EDN2, EDNRA, EDNRB, EEF1A1, EEF1B2, EEF1E1, EFEMP1, EFNA1, EGR1, EGR2, EGR3, EHD1, EHD4, EHF, EI24, EID1, EIF1, EIF1B, EIF2S2, EIF3F, EIF3I, EIF3J, EIF3L, EIF4A1, EIF4A2, EIF4B, EIF4E, EIF4EBP1, EIF4G2, EIF4H, EIF5A, EIF6, ELF1, ELF2, ELF3, ELK3, ELOB, ELOC, ELOVL1, ELOVL4, ELOVL7, EMP1, EMP2, EMP3, ENO1, EPAS1, EPB41L5, EPCAM, EPHA2, EPHB3, EPHX3, EPN1, EPN3, EPS8L1, EPS8L2, ERBB3, ERBIN, ERCC1, ERH, ERO1A, ERP44, ERRFI1, ESCO2, ESD, ESRP2, ETF1, ETFB, ETHE1, ETNK1, ETS1, ETS2, EVA1A, EVA1B, EWSR1, EXOSC8, EXOSC9, EZH2, EZR, F2R, F2RL1, F3, FAABTP, FABP5, FADS3, FAM110B, FAM110C, FAM111A, FAM111B, FAM133B, FAM177A1, FAM20C, FAM25A, FAM43A, FAM50A, FAM53C, FAM89A, FANCI, FAP, FARP1, FBLIM1, FBLN1, FBRS, FBXO30, FBXO5, FBXW5, FCGRT, FCHSD1, FDPS, FEN1, FERMT1, FERMT2, FEZ1, FGF2, FGFR1, FGFR2, FGFR3, FHL1, FHL2, FILIP1L, FJX1, FKBP10, FKBP4, FN1, FNIP1, FOS, FOSB, FOSL1, FOSL2, FOXM1, FOXP1, FRMD4B, FRMD6, FSCN1, FST, FSTL1, FTH1, FTL, FUS, FXYD5, FZD7, G0S2, G6PD, GABARAPL1, GABARAPL2, GADD45A, GADD45B, GADD45GIP1, GAK, GALNT11, GALNT6, GAPDH, GAS1, GATA3, GBA2, GCLM, GEM, GFPT2, GGCT, GGH, GINS2, GIPC1, GJA1, GJB2, GJB3, GJB4, GJB5, GJB6, GK, GLA, GLIPR1, GLIS3, GLO1, GLRX, GLTP, GMNN, GMPS, GNA15, GNAI2, GNAS, GNB2, GNG11, GNG12, GNG5, GNL1, GNL2, GOLGA4, GOLGA7B, GOLGB1, GOLM1, GPAT3, GPATCH4, GPBP1, GPNMB, GPR68, GPR87, GPRC5A, GPSM2, GPX1, GPX3, GPX4, GRAMD2B, GRB2, GREM1, GRHL1, GRHL3, GRN, GRPEL2, GSPT1, GSTO1, GSTP1, GTF2I, GTF3C6, GTPBP4, GTSE1, GUK1, GYPC, H1-0, H1-3, H2AC6, H2AJ, H2AX, H2AZ1, H2AZ2, H3-3A, H4C3, HACD3, HADH, HAT1, HAUS6, HAX1, HBEGF, HBP1, HCAR2, HCAR3, HDAC2, HDAC5, HDDC2, HEBP2, HECTD1, HELLS, HEPHL1, HERC4, HERPUD1, HES1, HEXIM1, HHIP, HIF1A, HIGD1A, HILPDA, HIPK2, HJURP, HK2, HLA-A, HLA-B, HLA-C, HLA-DPA1, HLA-E, HLA-F, HM13, HMCES, HMG20B, HMGA1, HMGB1, HMGB2, HMGB3, HMGCS1, HMGN1, HMGN2, HMGN3, HMGXB4, HMOX1, HNRNPA0, HNRNPA1, HNRNPA2B1, HNRNPA3, HNRNPAB, HNRNPC, HNRNPD, HNRNPDL, HNRNPH1, HNRNPH3, HNRNPK, HNRNPL, HNRNPM, HNRNPR, HNRNPU, HOOK1, HOPX, HPCAL1, HPSE, HR, HS3ST1, HSP90AA1, HSP90AB1, HSP90B1, HSPA1A, HSPA1B, HSPA2, HSPA5, HSPA8, HSPA9, HSPB1, HSPD1, HSPH1, HTATIP2, HTRA1, ICAM1, ID1, ID2, ID3, ID4, IDH2, IDI1, IER2, IER3, IER5L, IFI27, IFITM2, IFNGR1, IFRD1, IFT25, IGF1R, IGF2BP2, IGFBP2, IGFBP3, IGFBP4, IGFBP5, IGFBP7, IL11, IL13RA1, IL13RA2, IL1R1, IL1R2, IL1RN, IL24, IL32, IL33R, IL36G, IL36RN, IL6, IL6ST, ILF2, ILF3, ILRUN, IMPA2, IMPDH2, ING1, INHBA, INSIG1, INSR, INTS6, IP6K2, IRF1, IRF6, IRF7, IRS1, IRX2, IRX4, ISCU, ISG15, ISG20, ITGA1, ITGA2, ITGB1, ITGB1BP1, ITGB3BP, ITGB8, ITM2A, ITM2B, ITPKC, ITPRID2, ITSN2, IVL, JDP2, JMJD1C, JPT1, JUN, JUNB, JUND, JUP, KALRN, KANSL1, KARS1, KAT2B, KATNBL1, KCNK1, KCNK6, KCTD11, KCTD9, KDELR2, KDM6B, KDM7A, KHDC4, KIDINS220, KIF11, KIF12, KIF13A, KIF13B, KIF15, KIF20B, KIF22, KIF23, KIF2C, KIF5B, KIFC1, KIFC3, KIZ, KLC3, KLF10, KLF13, KLF3, KLF4, KLF5, KLF6, KLF7, KLF9, KLHL21, KLHL24, KLK10, KLK11, KLK5, KLK7, KMT2A, KMT2E, KPNA2, KPNB1, KRT14, KRT15, KRT16, KRT17, KRT18, KRT19, KRT6A, KRT6B, KRT6C, KRT7, KRT75, KRT8, KRT80, KRTDAP, KTN1, LAD1, LAMA5, LAMB3, LAMC2, LAMTOR1, LAPTM4A, LCE1C, LCE3D, LCE3E, LDAF1, LDHA, LDHB, LGALS1, LGALS3, LGALS3BP, LGALS7B, LGALS8, LGMN, LGR4, LGR5, LHFPL6, LHX2, LIG1, LIMA1, LITAF, LMNB1, LMO3, LMO4, LNPEP, LOXL2, LPAR1, LPIN1, LPXN, LRATD1, LRIG3, LRP10, LRR1, LRRC1, LRRC32, LRRC75A, LRRCC1, LRRFIP2, LRRN3, LSM3, LSM4, LSM5, LSR, LTBP1, LUC7L2, LUM, LURAP1L, LY6D, LY6E, LY6K, LYAR, LYPD3, LYPD5, LYRM1, MACROH2A1, MAD2L1, MAF, MAFB, MAFF, MAFG, MAGED2, MAGI1, MAL2, MALL, MANF, MAOA, MAP1B, MAP1LC3A, MAP1LC3B, MAP2K1, MAP2K3, MAP3K8, MAP7D1, MAPK13, MAPK6, MAPRE1, MARCKSL1, MASTL, MAZ, MBIP, MBNL1, MBNL2, MBOAT2, MCM10, MCM2, MCM3, MCM4, MCM5, MCM6, MCM7, MCRIP1, MDFI, MDH1, MDH2, MDK, MED10, MED8, MEDAG, MEGF6, MELK, MEST, METRNL, MEX3A, MEX3C, MFAP4, MFGE8, MFSD12, MGAT1, MGLL, MGMT, MGST1, MIDEAS, MIDN, MIEN1, MIMS1, MIS18A, MIS18BP1, MKI67, MKRN1, MLEC, MME, MMP1, MMP10, MMP14, MMP2, MMP24OS, MMP3, MMP9, MMS22L, MND1, MOB1A, MOB2, MORF4L2, MPC2, MPHOSPH6, MPZL1, MPZL2, MPZL3, MREG, MRFAP1, MRPL18, MRPL20, MRPL3, MRPL52, MRPS18B, MRPS6, MRTO4, MSC, MSH2, MSI2, MSMO1, MSN, MT-ATP6, MT-CO1, MT-CO2, MT-CO3, MT-CYB, MT-ND1, MT-ND3, MT-ND4, MT-ND4L, MT-ND5, MT1E, MT1G, MT1M, MT1X, MT2A, MTHFD1, MTHFD2, MTSS1, MX1, MXD1, MXRA7, MXRA8, MYBL2, MYD88, MYDGF, MYL12A, MYL12B, MYL6, MYL9, MYLIP, MYLK, MYO10, MYO1B, MYO1E, MYO9B, MZT1, MZT2A, MZT2B, NAB2, NACA, NAGK, NAMPT, NAP1L1, NARS1, NASP, NBDY, NBL1, NCAPG, NCAPG2, NCKAP5L, NCOA7, NDC80, NDEL1, NDRG1, NDRG2, NDUFA11, NDUFAF2, NDUFAF4, NDUFB2, NDUFB6, NDUFB8, NDUFB9, NDUFS5, NDUFS6, NECTIN1, NECTIN2, NECTIN4, NEDD4L, NEDD9, NELFE, NF1, NFAT5, NFATC2, NFE2L2, NFIA, NFIB, NFIL3, NFIX, NFKB1, NFKBIA, NFKBIZ, NHP2, NHSL1, NIBAN2, NID1, NIFK, NIN, NINJ1, NIP7, NIPAL4, NIPSNAP2, NKTR, NLRP1, NMB, NME1, NNMT, NOB1, NOL7, NOP10, NOP16, NOP53, NOP56, NPM3, NPR2, NPTN, NQO1, NR1D1, NR3C1, NR4A1, NR4A2, NRARP, NRBF2, NREP, NSD3, NSFL1C, NT5DC2, NTRK3, NUCB2, NUCKS1, NUDC, NUDT1, NUDT3, NUDT4, NUF2, NUFIP2, NUMA1, NUP107, NUP50, NUPR1, NUSAP1, NXF1, NXPH4, OAF, OAS1, OAS3, OASL, OAZ1, OAZ2, ODC1, OGA, OGFRL1, ORC6, ORMDL2, OSBPL1A, OSBPL8, OSER1, OSMR, OSTF1, OVOL1, OXSR1, P4HA1, P4HB, PA2G4, PAFAH1B1, PAFAH1B2, PAFAH1B3, PAG1, PAIP2, PAK1IP1, PALLD, PALMD, PALS1, PAM, PAOX, PAPOLA, PAPPA, PARD6B, PARK7, PARP1, PARPBP, PAWR, PBK, PBRM1, PCBP1, PCLAF, PCM1, PCMTD1, PCMTD2, PCNA, PCNT, PCOLCE, PCSK1N, PCYT1A, PDCD10, PDCD2, PDCD5, PDCD6, PDE4B, PDE4DIP, PDGFA, PDGFC, PDGFRA, PDGFRB, PDIA4, PDLIM1, PDLIM2, PDLIM4, PDLIM5, PDLIM7, PDP1, PDPN, PEA15, PELI2, PEMT, PERP, PFDN2, PFDN5, PFKP, PFN1, PFN2, PGAM1, PGF, PGM3, PGRMC2, PHACTR4, PHB1, PHF1, PHF20, PHGDH, PHIP, PHLDA1, PHLDA2, PHLDA3, PHLDB3, PI3, PICALM, PID1, PIK3IP1, PIK3R1, PIM1, PIM3, PINK1, PIP5K1A, PITPNB, PITPNC1, PITX1, PITX2, PJA1, PJA2, PKIG, PKM, PKMYT1, PKP1, PLA2G4D, PLA2G4E, PLAG1, PLAT, PLAU, PLAUR, PLBD1, PLCXD1, PLD3, PLEK2, PLEKHN1, PLIN2, PLK2, PLP2, PLPP3, PLS3, PLSCR1, PMAIP1, PMF1, PMP22, PNISR, PNLIPRP3, PNO1, PNP, PNPLA8, PNRC1, PNRC2, POLD3, POLR1D, POLR2G, POLR2L, POMP, POSTN, POU2F2, POU3F1, PPARD, PPDPF, PPHLN1, PPIF, PPIG, PPIH, PPIL4, PPL, PPP1CA, PPP1CB, PPP1CC, PPP1R10, PPP1R11, PPP1R13L, PPP1R15A, PPP1R18, PPP2CA, PPP2R2A, PPP3CC, PPP4C, PPP6C, PRC1, PRDM1, PRDX1, PRDX2, PRDX3, PRELID1, PRELID3B, PRKCH, PRKDC, PRMT1, PRNP, PRPF38B, PRR13, PRR9, PRRG4, PRRX1, PRRX2, PRSS22, PRSS23, PRSS3, PRSS8, PSAP, PSAT1, PSD3, PSIP1, PSMA4, PSMA7, PSMB1, PSMB5, PSMB7, PSMB8, PSMC3, PSMC5, PSMD12, PSMD2, PSME2, PTCH1, PTCH2, PTGES, PTGR1, PTGS2, PTHLH, PTMA, PTMS, PTN, PTP4A1, PTPN12, PTPN14, PTPRE, PTPRF, PTTG1, PXDC1, PYCR1, PYURF, QKI, QSOX1, R3HDM2, RAB10, RAB11A, RAB11FIP1, RAB13, RAB14, RAB1A, RAB21, RAB31, RAB32, RAB38, RAB3IP, RAB5A, RAB5IF, RAB7A, RAB8B, RAB9A, RABAC1, RABGGTA, RABIF, RAC1, RACGAP1, RACK1, RAD21, RAD23A, RAD51, RAD51AP1, RAI14, RALGPS2, RALY, RAMP1, RAN, RANBP1, RANBP9, RAP1A, RAP2B, RARA, RARRES2, RASD1, RASGEF1B, RASSF8, RBBP4, RBBP6, RBBP7, RBCK1, RBM25, RBM3, RBM39, RBM47, RBM7, RBMS1, RBMX, RBP1, RBPJ, RCAN1, RCN1, RCN2, RCN3, REEP4, REL, RELB, RER1, RESF1, REX1BD, REXO2, RFC1, RFC2, RFC3, RFC4, RFLNB, RGS12, RGS16, RGS20, RGS3, RHBDL2, RHCG, RHEB, RHNO1, RHOB, RHOC, RHOD, RHOG, RHOV, RICTOR, RIF1, RIN2, RIOK1, RIOK3, RIPK2, RIT1, RLIG1, RMI2, RMP64, RNASE7, RNASEH2A, RNF10, RNF11, RNF145, RNF149, RNF152, RNF222, RNF223, RNF24, RNF39, RNF5, RNH1, RORA, RPA1, RPA2, RPA3, RPF2, RPL10, RPL10A, RPL11, RPL12, RPL13, RPL18, RPL18A, RPL19, RPL21, RPL22, RPL23, RPL26L1, RPL27A, RPL28, RPL29, RPL3, RPL30, RPL32, RPL34, RPL35A, RPL36, RPL36AL, RPL37, RPL37A, RPL39, RPL39L, RPL41, RPL5, RPL6, RPL7A, RPL7L1, RPL8, RPL9, RPLP0, RPLP1, RPLP2, RPS10, RPS11, RPS12, RPS13, RPS14, RPS15, RPS15A, RPS17, RPS18, RPS19, RPS19BP1, RPS2, RPS20, RPS21, RPS23, RPS24, RPS25, RPS26, RPS27, RPS27A, RPS27L, RPS28, RPS3, RPS3A, RPS4X, RPS5, RPS6, RPS7, RPS8, RPS9, RPSA, RRAS2, RRBP1, RRM1, RRM2, RRP9, RRS1, RSBN1L, RSL1D1, RSRC2, RSRP1, RTF2, RTRAF, RUNX1T1, RXRA, RYBP, S100A10, S100A11, S100A13, S100A14, S100A16, S100A2, S100A4, S100A6, S100A7, S100A8, S100A9, SAC3D1, SACK1A, SACK1D, SAE1, SAMD9, SAR1A, SARNP, SAT1, SBDS, SBSN, SCAND1, SCCPDH, SCD5, SCNN1D, SCP2, SDC1, SDC2, SDC4, SDCBP, SDCBP2, SDHA, SDR16C5, SDR9C7, SEC11C, SEC14L1, SEC61B, SEC61G, SEC63, SELENOF, SELENOH, SELENOK, SELENOM, SELENOP, SELENOS, SELENOT, SELENOW, SEM1, SEMA3C, SEMA4B, SEMA6A, SEMA7A, SEPHS2, SERF2, SERINC1, SERP1, SERPINB1, SERPINB2, SERPINB5, SERPINB8, SERPINE2, SERPINF1, SERPING1, SERTAD1, SETBP1, SETD5, SF3B5, SFN, SFPQ, SFRP1, SFRP2, SFT2D1, SFT2D2, SGIP1, SGO1, SH3BGRL, SH3BGRL3, SH3BP2, SH3GL1, SH3KBP1, SH3PXD2A, SHMT2, SHOX2, SIK3, SINHCAF, SIRPA, SIRT7, SIVA1, SKA2, SKA3, SKIL, SLBP, SLC1A5, SLC22A4, SLC25A3, SLC25A36, SLC25A39, SLC25A5, SLC25A6, SLC26A2, SLC2A1, SLC2A3, SLC31A2, SLC38A2, SLC39A1, SLC39A14, SLC39A4, SLC39A7, SLC39A8, SLC3A2, SLC43A3, SLC5A1, SLC6A6, SLC7A11, SLC7A5, SLC7A8, SLC9D1, SLIRP, SLK, SLPI, SMARCA2, SMARCC1, SMC1A, SMC2, SMC3, SMC4, SMG1, SMIM26, SMIM3, SMNDC1, SMOX, SMS, SMTN, SNAI2, SNAP29, SNRNP48, SNRPA, SNRPA1, SNRPB, SNRPC, SNRPD1, SNRPE, SNRPF, SNRPG, SNX9, SOCS1, SOCS3, SOD2, SOD3, SON, SORL1, SOSTDC1, SOX11, SOX15, SOX18, SOX4, SOX9, SPAG9, SPARC, SPATS2L, SPC25, SPCS3, SPEN, SPHK1, SPINT1, SPON2, SPPL2A, SPRR1A, SPRR1B, SPRR2A, SPRR2B, SPRR2D, SPRR2E, SPRR2G, SPSB1, SPTSSA, SQOR, SQSTM1, SRA1, SREBF1, SREK1, SREK1IP1, SRI, SRM, SRP68, SRP9, SRPK2, SRRM1, SRSF10, SRSF11, SRSF2, SRSF3, SRSF4, SRSF5, SRSF7, SSBP1, SSBP3, SSR1, SSR3, SSRP1, ST13, ST14, ST3GAL1, ST3GAL6, STAC2, STAP2, STAT3, STC1, STC2, STEAP1, STEAP4, STIM2, STK17A, STK24, STK38L, STK40, STMN1, STMP1, STOML2, STRAP, STRIP2, STX3, STX5, SUB1, SUCO, SULT2B1, SUMO1, SUMO2, SUMO3, SUPT16H, SURF4, SUZ12, SWAP70, SYNE2, SYNJ2, TACC3, TACSTD2, TAF15, TAF1D, TAF7, TAGLN, TAGLN3, TALDO1, TATDN1, TAX1BP1, TAX1BP3, TBCB, TBPL1, TBX1, TBX3, TCEAL9, TCF19, TCF4, TCIM, TCP1, TDRP, TECR, TENM2, TENT5A, TENT5B, TERF2IP, TES, TFAP2A, TFAP2B, TFAP2C, TFDP1, TFDP2, TFPI, TGFA, TGFB1, TGIF1, TGM1, TGM3, THBD, THBS2, TICAM1, TIMM13, TIMP1, TIMP2, TIMP3, TINCR, TJP1, TJP2, TK1, TKT, TLE4, TM4SF1, TMBIM1, TMBIM6, TMCC3, TMED2, TMED5, TMED9, TMEM106C, TMEM119, TMEM147, TMEM14A, TMEM14B, TMEM176B, TMEM205, TMEM38B, TMEM40, TMEM45A, TMEM45B, TMEM50A, TMEM54, TMEM79, TMEM97, TMEM98, TMOD3, TMPO, TMPRSS11D, TMPRSS13, TMSB10, TMSB15A, TMSB4X, TMTC3, TNC, TNF, TNFAIP3, TNFAIP6, TNFAIP8, TNFRSF12A, TNIP1, TNIP2, TNNT1, TNRC6B, TNRC6C, TOB1, TOLLIP, TOM1, TOMM34, TOMM40, TOMM7, TOP1, TOP2A, TOPBP1, TOR1AIP2, TOR3A, TP63, TPD52L2, TPI1, TPM1, TPM2, TPM3, TPM4, TPMT, TPR, TPRA1, TPRKB, TPT1, TPX2, TRA2A, TRA2B, TRAF1, TRAF4, TRIB3, TRIM16, TRIM28, TRIM47, TRIM8, TRIP10, TRIP13, TRIP6, TRIR, TROAP, TRPV3, TSC22D2, TSC22D4, TSPAN4, TSPAN5, TSPO, TSPYL1, TSPYL2, TTC3, TTC39A, TTC9, TTK, TUBA1A, TUBA1B, TUBA1C, TUBA4A, TUBB, TUBB2A, TUBB6, TUSC1, TUT4, TUT7, TWIST2, TXN, TXNDC17, TXNIP, TXNRD1, TYMP, TYMS, UBA1, UBAP1, UBB, UBC, UBE2B, UBE2C, UBE2D3, UBE2E1, UBE2F, UBE2G1, UBE2H, UBE2J2, UBE2L3, UBE2S, UBE2T, UCHL3, UCP2, UFD1, UFM1, UGCG, UGDH, UGP2, UHRF1, UPP1, UQCR11, UQCRB, UQCRC1, USP1, USP38, VAMP8, VAPA, VASN, VCAN, VCP, VEGFA, VGLL4, VIM, VKORC1, VOPP1, VPS29, VPS4B, VRK1, WAC, WASL, WDFY2, WDR1, WDR45, WDR46, WDR74, WDR76, WEE1, WFDC2, WFDC5, WIPI1, WIPI2, WLS, WNK1, WNT5A, WSB1, WTAP, XBP1, XPO1, YARS1, YBX3, YEATS4, YIF1A, YOD1, YPEL2, YPEL5, YTHDC1, YTHDF2, YWHAE, YWHAH, YWHAQ, YY1, ZBTB10, ZBTB20, ZBTB43, ZC3H15, ZDHHC13, ZDHHC21, ZEB2, ZFAND3, ZFC3H1, ZFP36, ZFP36L1, ZFP36L2, ZMIZ1, ZMYM2, ZNF143, ZNF165, ZNF185, ZNF22, ZNF292, ZNF655, ZNF706, ZNF750, ZWILCH, ZWINT

Column: 41467_2022_35020_MOESM3_ESM.xlsx-Supp_Table_S1-Unnamed_6; 41467_2022_35020_MOESM12_ESM.xlsx-Supp_Table_S10-Unnamed_6; 41467_2022_35020_MOESM6_ESM.xlsx-Supp_Table_S4-Unnamed_6; 41467_2022_35020_MOESM4_ESM.xlsx-Supp_Table_S2-Unnamed_6
Caption: that promote interconversion. We generated a comprehensive dataset by merging seven existing and new (BCC**1**)  Supplementary Data 1
Genes (6): C2, C3, C4A, C5, C6, C7

Column: 41467_2022_35020_MOESM5_ESM.xlsx-Sheet1-ACTB
Caption: by COMET to probe our scRNA-Seq for associated surface markers and identified LY6D, CLDN4, LYPD**3**  Supplementary Data 3
Genes (75): ACTG1, ANXA1, ANXA2, ARPC1B, AVPI1, B2M, BTG1, CALM1, CAP1, CAST, CDC42, CDH1, CDKN1A, CHMP4C, CLDN4, CRB3, CSTB, CXCL16, DMKN, DSC3, DSG3, EIF6, ERBB3, FAM43A, FAM89A, GGCT, GLTP, GRHL1, GRPEL2, H2AJ, HBEGF, HOPX, IFI27, IRF6, ITPKC, ITPRID2, JUP, KCTD11, KLC3, KLF5, KRT16, KRT6A, LGALS3, LY6D, LYPD3, METRNL, MYL6, MYO1B, NDRG1, NIBAN2, OVOL1, PAFAH1B1, PERP, PKP1, PPL, PRSS22, QSOX1, RNF11, RNH1, RORA, S100A11, SBSN, SFN, SH3BGRL3, ST14, SULT2B1, TACSTD2, TGFA, TJP2, TM4SF1, TMBIM6, TMCC3, TMEM40, TPM4, WDR1

Column: 41467_2022_35020_MOESM6_ESM.xlsx-Supp_Table_S4-Marker_gene_cuttoff_are_defaults_from_Seruat_s_FindMarkers_function_min_pct_0_1_logfc_threshold_0_25
Caption: state to an LY6D+ state (Fig. 2b, c, Supplementary Fig. 2l, m, Supplementary Data **4**)  Supplementary Data 4
Genes (1399): AASDHPPT, ABCA1, ABCA12, ABCG1, ABHD5, ABI2, ABI3BP, ABRACL, ACKR3, ACOT7, ACSL1, ACSL3, ACTA2, ACTG1, ACTN1, ACTN4, ADAM17, ADAMTS3, ADGRL3, ADH5, ADI1, ADIPOR1, ADIRF, ADM, ADNP, ADSS2, AGO2, AGR2, AHNAK2, AHR, AIG1, ALCAM, ALDH1A3, ALDH2, ALDH3B2, ALDH7A1, ALG5, ALYREF, ANAPC11, ANGPTL4, ANLN, ANP32A, ANP32B, ANP32E, ANTXR1, ANXA1, ANXA2, ANXA3, ANXA5, AP2S1, APEX1, APMAP, APOE, APP, AQP3, AREG, ARHGAP11A, ARHGAP28, ARHGAP32, ARHGDIB, ARID4B, ARID5B, ARL3, ARL4C, ARL5B, ARL6IP1, ARL6IP5, ARL6IP6, ARLN, ARPC3, ARPC5, ARRDC4, ASH1L, ASPM, ATAD2, ATAD5, ATF3, ATL2, ATOX1, ATP13A3, ATP1B1, ATP1B3, ATP2B4, ATP2C2, ATP5F1D, ATP5ME, ATP5PD, ATP6V0A4, ATP6V0B, ATP6V0E1, ATP6V1F, ATP6V1G1, ATRX, ATXN1, AURKA, AURKB, AVPI1, B2M, B3GALT5, B3GNT2, B4GALT1, BAALC, BACE2, BAG1, BANF1, BARD1, BASP1, BAZ1B, BCAM, BCAS4, BCL10, BCL11B, BCL6, BCLAF1, BEX3, BGN, BHLHE40, BIRC5, BMPR2, BNC2, BNIP3, BNIP3L, BOK, BPTF, BRCA1, BRCA2, BRD2, BRD8, BRIP1, BRK1, BSG, BTG1, BTG2, BTG3, BUB1B, BUB3, C11orf96, C12orf75, C19orf53, C1orf56, C21orf58, C5orf46, CACYBP, CALB2, CALD1, CALM1, CALM2, CALML3, CALML5, CAMK2N1, CANX, CAP1, CAPN2, CARHSP1, CAST, CAV1, CAV2, CAVIN1, CBX1, CBX3, CBX5, CCDC167, CCDC34, CCDC71L, CCL2, CCL20, CCN1, CCN2, CCNA1, CCNA2, CCNB1, CCNB2, CCND1, CCND2, CCNL1, CCT5, CD109, CD151, CD164, CD24, CD44, CD46, CD59, CD63, CD9, CDA, CDC20, CDC25B, CDC26, CDC42EP3, CDC42EP4, CDC5L, CDCA2, CDCA3, CDCA4, CDCA5, CDCA7L, CDCA8, CDH13, CDH3, CDK1, CDK4, CDKN1A, CDKN2A, CDKN2B, CDKN2D, CDKN3, CEBPA, CEBPB, CEBPD, CELF1, CELF2, CELSR2, CEMIP2, CENPA, CENPE, CENPF, CENPH, CENPK, CENPL, CENPN, CENPU, CENPW, CEP55, CEP57, CEP78, CERS4, CES1, CHCHD10, CHCHD7, CHD3, CHEK1, CHGA, CHI3L1, CHMP1B, CHMP2A, CHMP4B, CHST2, CHURC1, CIB1, CIDEA, CIP2A, CIRBP, CITED2, CITED4, CKAP2, CKAP2L, CKAP5, CKLF, CKS1B, CKS2, CLCA2, CLCN3, CLDN1, CLDN4, CLIC3, CLIP1, CLMB, CLSPN, CLTB, CMC2, CMTR2, CNFN, CNIH2, CNKSR3, CNN3, CNOT2, CNTLN, COL12A1, COL14A1, COL18A1, COL1A1, COL1A2, COL3A1, COL4A1, COL4A2, COL5A2, COL6A2, COMMD4, COMTD1, COX17, COX5A, COX7B, COX7C, COX8A, COXFA4L2, CPE, CPEB4, CRABP1, CRABP2, CRB3, CREB5, CREBZF, CREG1, CRIP2, CRNN, CRYAB, CRYL1, CSE1L, CSGALNACT1, CSNK1E, CSNK2A1, CSPG4, CSRNP1, CSRP1, CSTA, CSTB, CTBP1, CTHRC1, CTNNAL1, CTNND1, CTSA, CTSB, CTSC, CTSD, CTSH, CTSV, CTSZ, CUL3, CXADR, CXCL14, CYB5A, CYP4F3, DAAM1, DAPL1, DAZAP1, DBF4, DBI, DCAF5, DCN, DCP2, DCTN3, DDAH2, DDIT3, DDIT4, DDX39A, DDX39B, DDX3X, DEFB1, DEK, DENND2C, DEPDC1, DESI2, DHCR24, DHFR, DHRS9, DHTKD1, DIAPH3, DIO2, DLGAP5, DMD, DMKN, DNAJA1, DNAJB1, DNAJC1, DNAJC9, DSC1, DSC2, DSC3, DSG1, DSG2, DSG3, DSP, DST, DSTN, DTYMK, DUSP1, DUSP2, DUSP5, DUSP6, DUT, DYNC1H1, DYNC1LI1, DYNC2I2, DYNLL1, DYNLRB1, DYNLT3, EBP, ECT2, EDIL3, EDN1, EDN2, EEF1A1, EFEMP1, EFNA1, EGLN3, EGR1, EGR2, EGR3, EHF, EID1, EIF1, EIF4A2, EIF4A3, EIF4EBP1, ELF2, ELF3, ELL2, ELOB, ELOVL4, EMP1, EMP2, ENDOD1, ENO1, EPCAM, EPHA4, EPHB6, EPS8L2, ERH, ERO1A, ESCO2, ETFB, ETHE1, ETS2, EWSR1, EXOSC8, EZR, F2RL1, F3, FAABTP, FABP5, FABP7, FAM111A, FAM111B, FAM114A1, FAM133B, FAM13A, FAM43A, FAM89B, FANCI, FARP1, FAT3, FBLN1, FBXO30, FBXO32, FBXO5, FDPS, FEN1, FERMT1, FGFBP1, FGFR2, FHL1, FHL2, FIS1, FJX1, FKBP1A, FKBP2, FLG, FMO2, FNBP4, FNDC1, FOS, FOSB, FOXC1, FOXM1, FOXO1, FOXO3, FOXQ1, FRMD4B, FRMD6, FSTL1, FTH1, FTL, FXYD3, FXYD6, FZD6, G2E3, G3BP1, GABARAPL1, GADD45A, GADD45B, GADD45G, GALNT11, GAN, GAPDH, GATA3, GBP2, GCHFR, GDI2, GEM, GEN1, GGCT, GGH, GINS2, GIPC1, GJA1, GJB2, GJB3, GJB6, GJC1, GLRX3, GLRX5, GLTP, GLUL, GM2A, GMNN, GMPR, GNA15, GNAI2, GNAS, GNG12, GOLGB1, GPATCH2L, GPN3, GPNMB, GPR155, GPR161, GPRC5A, GPSM2, GPX4, GRHL1, GSDMD, GSN, GSTA4, GSTO1, GSTP1, GTSE1, H1-1, H1-2, H2AJ, H2AX, H2AZ1, H2AZ2, H2BC9, H4C3, HACD3, HAPSTR1, HAT1, HBEGF, HCAR2, HCAR3, HDAC2, HEBP2, HELLS, HERPUD1, HES1, HES2, HES4, HHIP, HIGD1A, HILPDA, HINT1, HLA-A, HLA-B, HLA-DPA1, HLA-E, HMG20B, HMGA1, HMGB1, HMGB2, HMGB3, HMGCS1, HMGN1, HMGN2, HMGN3, HMGN5, HMGXB4, HMMR, HNRNPA0, HNRNPA1, HNRNPA2B1, HNRNPA3, HNRNPD, HNRNPF, HNRNPH3, HNRNPL, HNRNPM, HNRNPR, HNRNPUL1, HOMER1, HOOK2, HOPX, HP1BP3, HPRT1, HSD17B2, HSP90B1, HSPA1A, HSPA1B, HSPA5, HSPA6, HSPA8, HSPB1, HSPD1, HTATIP2, HTRA1, IAH1, ID1, ID4, IDH2, IER2, IER3, IER5, IFI16, IFI27, IFITM3, IFT25, IGF1R, IGFBP2, IGFBP5, IGFBP7, IKBIP, IL1RN, IL20, IL23A, ILF2, ILF3, INHBA, INTS6, IP6K2, IRF1, IRF6, IRS2, ITGA2, ITGA3, ITGAV, ITGB1, ITGB1BP1, ITGB3BP, ITM2B, ITPKC, IVL, IVNS1ABP, JDP2, JMJD1C, JPT1, JUN, JUNB, JUND, JUP, KANSL1, KCNK6, KDELR2, KDM6B, KHDRBS1, KIAA0930, KIDINS220, KIF11, KIF12, KIF14, KIF15, KIF18A, KIF20B, KIF22, KIF23, KIF2C, KIF5B, KIFC1, KLC3, KLF10, KLF3, KLF4, KLF5, KLF6, KLF7, KLF9, KLK10, KLK11, KMT2E, KNL1, KNSTRN, KPNA2, KPNA4, KPNB1, KRT1, KRT10, KRT14, KRT15, KRT16, KRT17, KRT19, KRT23, KRT5, KRT6A, KRT6B, KRT6C, KRT75, KRT77, KRT8, KRT80, KRT85, KRTDAP, KTN1, LAD1, LAMB1, LAMB3, LAMC2, LAMP1, LAMTOR4, LCP1, LDHA, LDHB, LFNG, LGALS1, LGALS3, LGALS7, LGALS7B, LGALSL, LGR5, LHX2, LIG1, LIMA1, LIMS1, LITAF, LMAN2, LMNB1, LMNB2, LMO3, LMO4, LMO7, LOXL2, LPP, LRATD1, LRIG3, LRRCC1, LRRFIP1, LSM2, LSM3, LSM4, LSM5, LUC7L, LURAP1L, LY6D, LY6G6C, LYAR, LYPD3, MAB21L4, MACROH2A1, MAD2L1, MAF, MAFB, MAFF, MAGOH, MAGOHB, MAL2, MANF, MAP3K2, MAP3K8, MAP4, MARCKSL1, MASTL, MAZ, MCL1, MCM3, MCM7, MCMBP, MCUB, MDFIC, MDH1, MDK, MED13, MED13L, MELK, MEX3A, MGLL, MGMT, MGP, MGST1, MGST3, MICOS13, MIDEAS, MIDN, MIF, MIS18A, MIS18BP1, MKI67, MLEC, MMP12, MMP13, MMP3, MMP7, MMS22L, MRPL51, MSI2, MT-ATP6, MT-CO1, MT-CO2, MT-CO3, MT-CYB, MT-ND1, MT-ND2, MT-ND3, MT-ND4, MT-ND4L, MT-ND5, MT1X, MT2A, MTSS1, MUC15, MXD1, MXD3, MXRA7, MYBL2, MYC, MYL6, MYLIP, MYLK, MYO10, MZT1, MZT2B, NAA38, NAGK, NAMPT, NAP1L1, NAP1L4, NASP, NCAPD2, NCAPD3, NCAPG, NCAPG2, NCCRP1, NCF2, NCKAP1, NCOA7, NDC80, NDRG1, NDRG2, NDUFA12, NDUFAF8, NDUFB1, NDUFB11, NDUFB3, NDUFS6, NEBL, NECTIN4, NEDD9, NEK2, NF1, NFAT5, NFIA, NFIB, NFIL3, NFIX, NFKBIA, NFKBIZ, NFYB, NHS, NIN, NINJ1, NINJ2, NKTR, NLRP1, NOP10, NOTCH2, NOTCH3, NPC2, NPEPPS, NPNT, NPY1R, NR4A1, NRARP, NRIP1, NRM, NRN1, NRP2, NSD2, NSG1, NT5DC2, NTRK3, NUCB2, NUCKS1, NUCLEOLIN, NUDCD2, NUDT1, NUDT21, NUF2, NUMA1, NUP107, NUPR1, NUSAP1, NXPH4, OAT, OGA, OGFRL1, ORC6, OSBPL8, OST4, OSTF1, OVOL1, P4HA1, PABIR2, PABPC1, PABPN1, PAFAH1B1, PALLD, PALMD, PAMR1, PAN3, PAPOLA, PAPPA, PAPSS1, PARP1, PARPBP, PBK, PCBP2, PCLAF, PCM1, PCMT1, PCNA, PCNT, PDCD2, PDCD4, PDE4B, PDGFA, PDIA3, PDIA6, PDLIM1, PDLIM2, PDLIM4, PDLIM5, PEBP1, PEDS1, PELI2, PERP, PFKP, PFN1, PGAM1, PGK1, PGRMC1, PHF14, PHF3, PHGDH, PHIP, PHLDA1, PHLDA2, PHPT1, PIK3C2G, PIK3R1, PIM1, PIM3, PIN1, PIN4, PJA2, PKM, PKMYT1, PKN2, PKP1, PLAU, PLAUR, PLBD1, PLEKHA1, PLGRKT, PLK2, PLPP2, PLS3, PMAIP1, PMEPA1, PNLIPRP3, PNP, PNRC1, POLD3, POLE3, POLR2L, POMP, PON2, PON3, PPA1, PPDPF, PPIA, PPIG, PPM1G, PPME1, PPP1CC, PPP1R13L, PPP1R14B, PPP1R15A, PRC1, PRDM1, PRDX2, PRDX4, PRIM1, PRKDC, PRNP, PROM2, PRPF4, PRPS2, PRRG4, PRSS22, PRSS23, PRSS27, PRSS3, PSD3, PSIP1, PSMA4, PSMC3, PSMD7, PSME2, PSRC1, PTBP3, PTCH1, PTCH2, PTGER4, PTGES3, PTMA, PTMS, PTN, PTP4A1, PTPN14, PTPN2, PTTG1, PTTG1IP, PUM2, RAB10, RAB11A, RAB18, RAB21, RAB25, RAB32, RAB34, RACGAP1, RAD21, RAD51AP1, RAD51C, RAMP1, RAN, RANBP1, RARRES2, RASD1, RASEF, RASGEF1B, RBBP7, RBMS1, RBMX, RBP1, RCN2, RDX, REL, REXO2, RFC1, RFC2, RFC3, RGS2, RHEB, RHNO1, RHOA, RHOB, RHOD, RHOV, RIOK3, RND3, RNF149, RNF19B, ROBO1, RPA1, RPA3, RPL22L1, RPL36, RPL39L, RPL7L1, RPL9, RPS11, RPS27, RPS27L, RPS3A, RRM1, RRM2, RSF1, RSRC1, RSRC2, RTCB, RTF1, RTL10, RUNX1, RUNX2, RXRA, S100A11, S100A14, S100A16, S100A2, S100A4, S100A6, S100A7, S100A7A, S100A8, S100A9, S100P, SACK1A, SAE1, SAP30, SASS6, SAT1, SBSN, SCAF11, SCD5, SCEL, SCP2, SCPEP1, SCUBE3, SDC1, SDC2, SDC4, SDCBP, SEC14L2, SEC62, SELENOH, SELENOK, SELENOP, SELENOW, SEM1, SEMA6A, SEPHS1, SERF2, SERINC2, SERPINB1, SERPINB3, SERPINB5, SERPINB6, SERPINH1, SERTAD1, SET, SETD5, SFN, SFRP1, SGK1, SGO1, SGO2, SH3BGRL, SH3BGRL3, SH3GL1, SH3GLB1, SIPA1L2, SIVA1, SKA2, SLBP, SLC11A2, SLC1A4, SLC20A1, SLC25A24, SLC25A36, SLC25A37, SLC25A5, SLC26A2, SLC2A1, SLC2A3, SLC31A1, SLC38A2, SLC39A14, SLC39A2, SLC3A2, SLC40A1, SLC6A6, SLC7A1, SLC7A2, SLC7A5, SLC7A8, SLCO3A1, SLITRK2, SLK, SMAD2, SMAGP, SMC1A, SMC2, SMC3, SMC4, SMG1, SMIM8, SMPDL3A, SMS, SNRPA1, SNRPB, SNRPD1, SNRPF, SNRPG, SNU13, SOBP, SOCS2, SOCS3, SOD1, SOD2, SORD, SORL1, SORT1, SOSTDC1, SOX11, SOX18, SOX4, SOX9, SPAG5, SPARC, SPCS2, SPINT1, SPINT2, SPON2, SPRR1B, SPRR2A, SPTSSA, SPTSSB, SQOR, SRP9, SRSF10, SRSF2, SRSF3, SRSF5, SRSF7, SRSF8, SSBP3, SSPN, SSRP1, STAC2, STIM2, STMN1, SUCLG1, SULF2, SULT1E1, SULT2B1, SUMO1, SUMO2, SUN2, SUPT16H, SUZ12, SVIP, SYNE2, SYNGR1, SYNGR2, TACC3, TACSTD2, TAF15, TAGLN, TAGLN2, TANC2, TAOK1, TBL1XR1, TBX1, TCEAL7, TCF19, TCF25, TENM2, TENT5A, TFAP2B, TFCP2L1, TFDP2, TFRC, TGFA, TGFBI, TGIF1, THBD, THOC2, TIMCC, TIMM8B, TIMP1, TIMP3, TINAGL1, TINCR, TIPARP, TK1, TKT, TM4SF1, TM4SF19, TMBIM1, TMEM106C, TMEM14A, TMEM14C, TMEM165, TMEM167A, TMEM237, TMEM238, TMEM254, TMEM259, TMEM40, TMEM45A, TMEM50A, TMEM54, TMEM59, TMEM79, TMEM97, TMEM98, TMPO, TMPRSS11E, TMPRSS4, TMSB10, TMSB15A, TMSB4X, TNC, TNF, TNFAIP2, TNFAIP3, TNFAIP8, TNFRSF12A, TNFSF10, TNRC6C, TOB1, TOP2A, TP63, TPBG, TPD52L1, TPI1, TPM1, TPR, TPRKB, TPSB2, TPT1, TPX2, TRA2B, TRIB1, TRIM16, TRIM28, TRIM33, TRIR, TROAP, TSC22D1, TSC22D2, TSN, TSPAN3, TSPAN4, TSPO, TTC19, TTC3, TTK, TUBA1A, TUBA1B, TUBA1C, TUBA4A, TUBB, TUBB2A, TUBB4B, TUBG1, TUSC1, TUT4, TXN, TXNIP, TYMP, TYMS, U2SURP, UBA2, UBA6, UBALD2, UBAP2, UBB, UBE2C, UBE2E3, UBE2N, UBE2S, UBE2T, UBL3, UBL5, UBXN7, UCHL3, UCP2, UGCG, UGDH, UGP2, UHRF1, UQCR10, UQCR11, UQCRB, UQCRH, UQCRQ, USP1, USP16, USP31, USP34, USP53, UTRN, UVSSA, UXS1, VAMP8, VCAN, VDAC2, VEGFA, VEZT, VGLL4, VIM, VKORC1, VMP1, VPS28, VPS29, VRK1, VSNL1, WAC, WBP2, WDR1, WLS, WNT5B, WNT6, WNT7B, XBP1, XPO1, XRCC5, XRCC6, YBX1, YBX3, YEATS4, YIPF3, YME1L1, YWHAQ, ZC3H13, ZDHHC21, ZFAND2A, ZFAND5, ZFP36, ZFP36L1, ZFP36L2, ZNF207, ZNF324, ZNF431, ZNF503, ZNF638, ZNF644, ZNF750, ZWINT
